Paper: PMC4636226 (part 13 of 18)
Source: Rummagene, which extracts columns of genes from supplementary tables. Genes are given as human symbols even where the study used another organism, and not in the table's order.

Column: pone.0141171.s004.xls-Genes_UP_mRNA-Unnamed_5
Genes (1147): AAGAB, AAMP, AARS1, ABCF2, ABHD17A, ABI3, ABRACL, ACAA2, ACADM, ACAT1, ACOT8, ACP5, ACSL5, ACSS1, ACTL6A, ACTN4, ACTR2, ACTR3, ADA, ADA2, ADAM10, ADAP1, ADGRG1, ADISSP, AGFG1, AGK, AGTRAP, AHCY, AHCYL1, AHSA1, AIDA, AIFM1, AK2, AKR1A1, ALDH18A1, ALDH9A1, ALDOA, ALG1, ALG8, ALOX5AP, ANAPC11, ANAPC16, ANP32A, ANTKMT, ANXA2, ANXA4, ANXA5, ANXA6, AOAH, AP1S1, AP1S2, AP2A1, AP2B1, AP2S1, APEH, APMAP, APOBEC3C, APOBEC3G, APOL1, APOL2, ARF3, ARFRP1, ARL1, ARL2, ARL5A, ARL6IP5, ARL6IP6, ARLN, ARMC6, ARPC1B, ARPC2, ARPC3, ARPC4, ARPC5, ASAH1, ASCC1, ASH2L, ATG3, ATIC, ATOX1, ATP13A3, ATP1B3, ATP2B4, ATP5F1C, ATP5F1E, ATP5MC1, ATP5MC2, ATP5MC3, ATP5MF, ATP5MK, ATP5PB, ATP5PD, ATP5PF, ATP6V0B, ATP6V0D1, ATP6V0E1, ATP6V0E2, ATP6V1D, ATP6V1F, ATPAF1, AZI2, AZU1, B3GALT6, BABAM1, BACC1, BAG1, BANF1, BATF, BCL2L1, BCL2L12, BCL2L13, BID, BLCAP, BLOC1S1, BLVRA, BRK1, BSG, BST2, BTN3A2, BZW2, C12orf75, C12orf76, C19orf12, C19orf25, C1orf162, C22orf39, CALCOCO2, CALHM6, CALM3, CALR, CANX, CAP1, CAPG, CAPN1, CAPZA1, CAPZB, CARD16, CASP1, CASP4, CASP6, CAT, CBFB, CBR1, CBX1, CCDC107, CCDC167, CCDC32, CCDC85B, CCDC90B, CCDC97, CCT3, CCT5, CCT6A, CCT7, CD244, CD27, CD320, CD38, CD3D, CD3G, CD53, CD63, CD68, CD74, CD79B, CD81, CD8A, CD8B, CD8B2, CDC26, CDK2AP1, CDK2AP2, CDK4, CDKN1C, CERS2, CERS4, CFAP298, CFD, CFDP1, CFL1, CFP, CHCHD1, CHI3L2, CHMP2A, CHMP4A, CHMP5, CHP1, CHST12, CHST2, CHTF8, CIAO2A, CINP, CISH, CITED4, CKLF, CKS1B, CKS2, CLIC3, CLN6, CLNS1A, CLPP, CLPTM1L, CLSTN3, CMC1, CMPK2, CMSS1, CMTM3, CNDP2, CNN2, CNPY2, CNPY3, COA3, COA4, COA8, COASY, COG4, COMMD3, COMMD3-BMI1, COMMD4, COMMD8, COMT, COPA, COPB2, COPE, COPS6, COPS9, CORO1A, COTL1, COX16, COX5A, COX6A1, COX7A2L, COX8A, CPNE3, CREB3, CREBL2, CRELD2, CRLS1, CSF1R, CSK, CST3, CST7, CSTB, CTSC, CTSD, CTSG, CTSH, CTSS, CTSW, CTSZ, CUEDC2, CUX1, CX3CR1, CXXC5, CYB561A3, CYB5A, CYB5B, CYB5R4, CYBA, CYBC1, CYC1, DACT1, DAD1, DAPK3, DARS1, DBI, DBNL, DCAF11, DCAF13, DCPS, DCTN2, DCTPP1, DDB1, DDOST, DDT, DDX41, DDX60, DECR1, DEFA3, DEFA4, DEMA1, DENND2D, DENR, DERA, DEXI, DHFR, DHRS4, DHRS7, DIAPH1, DMAC1, DNAJB11, DNAJC1, DNAJC10, DNASE2, DNPH1, DOK2, DPM2, DPP3, DPP4, DPY30, DRAP1, DTX3L, DTYMK, DUSP1, DUSP23, DUT, DYNC1I2, DYNLL1, DYNLRB1, EAF2, EBNA1BP2, EBPL, ECH1, ECHDC1, ECHS1, ECI2, EFCAB14, EFHD2, EFR3A, EFTUD2, EIF2AK2, EIF2S1, EIF2S2, EIF3I, EIF4EBP2, ELANE, ELAVL1, ELF4, ENO1, ENO3, ENY2, EPRS1, EPSTI1, ERAP1, ERAP2, ERGIC1, ERGIC2, ERP44, ESYT1, ETFA, EXOC5, EXOSC1, EXOSC5, FABP5, FAM110A, FAM89B, FARSA, FARSB, FBXL8, FBXO6, FCER1G, FCGR3A, FCGR3B, FCN1, FCRL3, FCRL6, FDPS, FERMT3, FGFBP2, FGFR1OP2, FGL2, FGR, FH, FIBP, FKBP11, FKBP1A, FKBP2, FKBP3, FKBP5, FLI1, FOS, G6PC3, GABARAP, GALM, GALNT2, GANAB, GAPDH, GART, GATD3, GBP1, GBP4, GDI2, GEMIN7, GET3, GFER, GGCT, GHITM, GIMAP1, GIMAP2, GIMAP4, GIMAP6, GLIPR1, GLIPR2, GLRX, GLYR1, GMPR2, GNAI2, GNB2, GNG5, GNLY, GNPDA1, GNPTAB, GNS, GOT2, GPI, GPR160, GPR171, GPX1, GRHPR, GRN, GSDMD, GSK3A, GSR, GSTO1, GSTP1, GTF3C6, GZMA, GZMB, GZMH, GZMK, H1-2, H2AC25, H2BC12, HACD4, HADH, HADHB, HAUS1, HBG2, HCK, HCLS1, HCST, HDDC2, HDDC3, HDHD2, HDHD5, HELZ2, HENMT1, HERC5, HERC6, HEXB, HIGD1A, HIGD2A, HIKESHI, HINT2, HLA-C, HLA-DQA1, HLA-DRB1, HLA-DRB5, HM13, HMGN4, HMOX1, HMOX2, HNRNPA2B1, HNRNPR, HOPX, HPF1, HPRT1, HPS3, HSD17B12, HSD17B4, HSP90B1, HSPA8, HSPD1, HTATIP2, HVCN1, IARS1, IARS2, IBTK, ICAM2, ICMT, IDH2, IER3IP1, IFI16, IFI27, IFI30, IFI35, IFI44, IFI44L, IFI6, IFIH1, IFIT1, IFIT3, IFITM1, IFITM2, IFITM3, IFNGR2, IGLL5, IL10RB, IL12RB1, IL2RA, IL2RB, IL2RG, ILK, IMMP1L, IMPDH1, IMPDH2, ING4, IPO4, IQGAP1, IRF2, IRF7, IRF8, ISG15, ISG20, ISOC2, ITGAM, ITGB1BP1, ITGB7, ITM2A, ITM2C, ITPA, JCHAIN, JPT1, KDELR1, KDELR2, KIAA0040, KIAA0930, KIAA2013, KLF6, KLHDC3, KLRD1, KLRF1, KLRG1, KLRK1, KRCC1, KRTCAP2, LAG3, LAMP2, LAMP3, LAMTOR2, LAP3, LARS1, LASP1, LBHD1, LGALS1, LGALS3, LGALS3BP, LGALS9, LIMS1, LIPA, LMAN1, LMAN2, LMO4, LPAR6, LPCAT1, LPXN, LRP10, LSM10, LSM4, LTA4H, LY6E, LYN, LYPLA1, LYPLA2, LYRM1, LYZ, M6PR, MACROH2A1, MAN1A1, MAP2K1, MAPK1, MAPK14, MAPKAPK3, MARK2, MATK, MCM3, MCM4, MCM5, MCTS1, MDFIC, MDH1, ME2, MEA1, METTL5, MFSD1, MGAT1, MGST3, MICOS10, MIF, MLEC, MPDU1, MPG, MPO, MPV17, MRPL12, MRPL14, MRPL18, MRPL23, MRPL24, MRPL28, MRPL34, MRPL37, MRPL48, MRPL51, MRPL52, MRPS11, MRPS18C, MRPS26, MRPS31, MRPS33, MRPS34, MRPS6, MS4A7, MSN, MSRB1, MT1F, MT2A, MTCH2, MTHFD1, MTHFS, MVP, MX1, MX2, MYB, MYC, MYCBP, MYD88, MYDGF, MYL12A, MYL6, MYL6B, MYO1F, MZB1, NAA38, NABP2, NADK, NAPA, NAPRT, NASP, NAXE, NCAPD2, NCKAP1L, NDFIP1, NDUFA11, NDUFA12, NDUFA2, NDUFA7, NDUFA8, NDUFAF3, NDUFB1, NDUFB10, NDUFB2, NDUFB3, NDUFB5, NDUFB6, NDUFS6, NDUFS7, NEDD8, NEK7, NELFB, NGLY1, NHEJ1, NHERF1, NHP2, NICOL1, NIT2, NKG7, NME1, NME1-NME2, NME2, NMI, NMRAL1, NNT, NOP10, NPC2, NPDC1, NPTN, NQO2, NSMCE1, NT5C3A, NTPCR, NUCB1, NUCB2, NUDT1, NUDT2, NUDT22, NUDT5, NUP42, NUTF2, OAS1, OAS2, OAS3, OASL, OAZ1, OAZ2, OCEL1, OGDH, OMA1, ORMDL2, OSTC, OSTF1, OSTM1, OXCT1, P2RX5, P4HB, PA2G4, PAFAH1B3, PAICS, PAPSS1, PARK7, PARP1, PARP4, PARP9, PARVB, PCID2, PCK2, PCMT1, PCMTD1, PCNA, PDAP1, PDCD2, PDCD5, PDCD6, PDE6D, PDHA1, PDIA4, PDIA6, PDLIM1, PDLIM2, PDS5A, PDXK, PEA15, PEF1, PFKP, PFN1, PGAM1, PGAM5, PGD, PGLS, PHB1, PHPT1, PIGK, PIGP, PIGY, PIK3AP1, PIM1, PITPNA, PKM, PLAAT4, PLAC8, PLEK, PLEKHJ1, PLGRKT, PLPBP, PLSCR1, PMVK, PNKD, PNP, POC1B, POLD2, POLD4, POLR2E, POLR2F, POLR2G, POLR2L, PPA1, PPA2, PPIA, PPIB, PPID, PPIE, PPM1G, PPP1CA, PPP1R14B, PPP2CB, PPP2R5D, PPP4C, PPT1, PRCP, PRDM1, PRDX1, PRDX3, PRDX4, PRDX5, PREB, PRELID1, PRF1, PRKAG1, PRMT1, PRMT2, PRMT5, PRPS2, PRPSAP1, PRR13, PRR5, PRR5L, PRSS23, PRTN3, PRUNE1, PSAP, PSENEN, PSMA2, PSMA4, PSMA5, PSMA6, PSMA7, PSMB10, PSMB6, PSMC4, PSMC5, PSMD1, PSMD13, PSMD14, PSMD2, PSMD4, PSMD8, PSMD9, PSME1, PSME2, PSME3IP1, PSMG1, PTEN, PTGER2, PTMS, PTP4A2, PTPA, PTPN18, PTPN9, PTPRCAP, PTTG1, PYCARD, PYCR2, QDPR, RAB10, RAB11A, RAB27A, RAB29, RAB37, RAB4B, RAB5B, RAB5IF, RAC2, RALB, RALBP1, RB1, RBCK1, RBM14, RBX1, RCC1, RDH11, RECQL, REEP5, REPIN1, RER1, RFC4, RFXANK, RGS19, RGS3, RHOA, RHOB, RHOC, RHOT1, RIGI, RINL, RNASEH2B, RNASEH2C, RNF130, RNF167, RNF181, RNF187, RNPEP, ROMO1, RPA1, RPA2, RPA3, RPN1, RPN2, RPP25L, RPS27L, RPS6KA1, RPUSD3, RRAS, RRM2, RSAD2, RTF2, RTL8C, RTN3, RUVBL1, RUVBL2, S100A11, S100A4, S100A6, S100A8, S100A9, S100B, SAE1, SAMD3, SAMD9, SAMD9L, SAMHD1, SCFD1, SCP2, SDF2L1, SDHAF3, SDHC, SDHD, SEC11A, SEC11C, SEC13, SEC23B, SEC61A1, SEC61B, SELENOH, SELENOS, SELL, SELPLG, SEM1, SEPTIN2, SERF2, SERPINA1, SERPINB1, SERPINB6, SETD3, SF3A3, SFT2D1, SH2D3C, SH3BGRL, SH3BGRL3, SH3BP5, SHISA5, SHMT2, SIGMAR1, SIRPG, SIRT2, SIT1, SKA2, SLA2, SLAMF6, SLAMF7, SLC25A11, SLC25A20, SLC35A4, SLC35B2, SLC38A10, SLC39A1, SLC39A3, SLC40A1, SLC46A3, SLC50A1, SLC66A3, SLC71A2, SLX9, SMIM11, SMIM20, SMIM29, SMIM30, SMS, SNAP23, SNAP29, SNAPIN, SND1, SNF8, SNRNP25, SNRPD3, SNX1, SNX14, SNX17, SNX3, SNX32, SOAT1, SOCS2, SP110, SP140, SPATS2L, SPCS1, SPCS2, SPI1, SPN, SPON2, SPRYD3, SQOR, SRF, SRI, SRM, SSBP1, SSNA1, SSR1, SSR3, SSRP1, ST6GAL1, STARD3NL, STAT1, STAT2, STIP1, STK16, STK40, STMN1, STOM, STOML2, STRADB, STT3A, SUB1, SUCLG1, SUGT1, SYNGR2, SYTL3, TADA3, TAF12, TALDO1, TAPBPL, TARS1, TAX1BP3, TBC1D1, TBC1D10B, TBCA, TCEA1, TCEAL8, TCL1A, TESC, TEX264, TFDP1, THOC3, THOC6, THOC7, TIGIT, TIMM13, TIMM8B, TIMMDC1, TKFC, TLN1, TM2D1, TM7SF3, TMBIM4, TMBIM6, TMCO1, TMED3, TMED9, TMEM101, TMEM106C, TMEM126B, TMEM141, TMEM147, TMEM14C, TMEM160, TMEM208, TMEM218, TMEM230, TMEM250, TMEM256, TMEM258, TMEM35B, TMEM59, TMOD3, TMX1, TNFRSF1B, TNFSF10, TOP2B, TOR1A, TOR2A, TOR3A, TPD52L2, TPM3, TPP1, TPST2, TRADD, TRAFD1, TRAPPC1, TRAPPC3, TRAPPC5, TREX1, TRIM14, TRIM22, TRIM69, TRMT112, TRPV2, TSC22D4, TSLIG1, TSPAN17, TSPAN31, TTC1, TTC38, TUBA1B, TWF2, TXN, TXN2, TXNDC12, TXNDC15, TXNDC17, TXNDC5, TXNL1, TXNL4A, TYMP, TYROBP, UBA3, UBE2A, UBE2E1, UBE2J1, UBE2L3, UBE2L6, UBE2V2, UBL5, UBL7, UBQLN2, UBR7, UCHL5, UCP2, UFD1, UGCG, UGP2, UNC45A, UNC50, UNC93B1, UQCC2, UQCR10, UQCRC1, UQCRH, UQCRQ, USB1, USO1, USP18, VAMP5, VAMP8, VASP, VAT1, VKORC1, VMP1, VNN2, VPS26C, VPS35, VPS35L, VPS36, VPS72, VSIR, VTI1B, WARS1, WASHC3, WBP1L, WDR1, WDR11, WDR77, WDR83OS, WRNIP1, XBP1, XRCC1, XRCC5, YARS1, YIF1A, YIF1B, YIPF1, YWHAH, YWHAQ, ZBP1, ZMAT5, ZNF524, ZNF585A, ZNF787, ZNHIT1

Column: pone.0141171.s004.xls-Genes_UP_mRNA-Unnamed_6
Genes (614): ACAA2, ACAT1, ACVR1, ADA, ADGRG1, AHCY, AIMP1, ALOX5AP, AMD1, ANAPC16, ANKRD13A, ANP32B, ANTXR2, ANXA1, ANXA2, ANXA4, ANXA5, AP1S1, AP1S2, AP3S1, APOBEC3C, APOBEC3G, ARB2A, ARF3, ARHGAP15, ARHGEF3, ARK2N, ARL4A, ARL6IP5, ARL6IP6, ARPC3, ATF7IP2, ATG5, ATP5F1E, ATP5MF, ATP5MK, ATP5PD, ATP5PF, ATP6AP2, ATP6V0E1, ATP6V0E2, ATPAF1, ATXN10, AZI2, B3GNT2, BAG1, BATF, BCL2, BCL2L1, BCR, BID, BIN2, BLOC1S1, BLVRA, BOLA3, BORCS7, BRI3, BRK1, BST2, BTF3, C12orf75, C1QBP, CA5B, CALHM6, CANX, CAPN2, CAPNS1, CARD16, CASP1, CASP4, CBFB, CBLL1, CCDC167, CCDC69, CCNB1IP1, CCNG1, CD300A, CD320, CD3D, CD48, CD52, CD63, CD68, CD8B, CDC42, CDC42EP3, CDK2AP1, CDK6, CDKN2D, CENPX, CFAP97, CFDP1, CFL1, CFL2, CFP, CGRRF1, CHCHD10, CHCHD3, CHMP4A, CHMP5, CHP1, CHST11, CHST12, CIAO2A, CLDND1, CLEC2B, CLSTN3, CMPK2, CNIH1, COPS2, COQ10B, CORO1B, COTL1, COX5A, COX6A1, COX6B1, COX6C, COX7A2L, COX7C, COXFA4, CPQ, CREBRF, CRTAP, CST3, CSTB, CTSB, CTSC, CTSD, CTSH, CTSS, CTSW, CTSZ, CUX1, CWC27, CX3CR1, CYB5A, CYP4V2, DACT1, DAD1, DAP, DBI, DCP2, DCTPP1, DDT, DDX60, DEFA3, DEGS1, DHRS4, DHRS7, DMTN, DNASE2, DNLZ, DPP4, DRAP1, DTD1, DTX3L, DUSP23, DYNLRB1, EGLN1, EID1, EIF2A, EIF2AK2, EIF3E, EIF3H, EIF3I, EIF4B, EIF4E3, EMB, ENO1, EPSTI1, ERP29, ETFA, ETFB, ETHE1, EVI2B, FAABTP, FABP5, FAM13A, FAM162A, FAM204A, FAS, FBXO25, FCER1G, FCGR3A, FCN1, FCRL6, FDFT1, FEM1B, FGFBP2, FGR, FHL1, FIBP, FKBP1A, FOXN2, FXYD5, GABARAP, GAPDH, GBP4, GDE1, GET3, GFUS, GLIPR2, GLRX5, GMDS, GMFG, GMPS, GNAI2, GNG5, GNS, GPR160, GRN, GRPEL1, GSTK1, GSTO1, GTF3A, GTF3C6, GZMA, GZMB, GZMH, GZMK, H1-0, H2BC12, HACD4, HAGH, HAUS1, HBA1, HBA2, HBB, HCST, HDDC2, HERC5, HERC6, HIGD2A, HIKESHI, HINT1, HINT2, HLA-B, HMGA1, HMGN4, HNRNPA1L3, HNRNPA3, HNRNPDL, HPRT1, HSP90B1, HSPA5, HSPA8, HTATIP2, IDH2, IER3IP1, IFI27, IFI27L2, IFI30, IFI44, IFI44L, IFI6, IFIH1, IFIT3, IFIT5, IFITM1, IFITM2, IFITM3, IFT25, IFT52, IGBP1, IL12RB1, IL2RA, IL2RG, ISG15, ITFG1, ITGB1, ITGB2, ITPA, JPT1, KARS1, KBTBD4, KIAA0930, KLF10, KLHL28, KLRD1, KLRG1, KRT1, KRTCAP2, LAG3, LAMP2, LAMP3, LAMTOR2, LAP3, LCP1, LDHB, LETMD1, LGALS1, LGALS3, LGALS3BP, LGALS9, LIPA, LRRC14, LTA4H, LY6E, LYPLA1, LYRM1, LYZ, MAD2L1, MAL, MAPK9, MAPKAPK3, MBD2, MCTS1, MDFIC, ME2, MEA1, MFHAS1, MIMS2, MKRN1, MLLT3, MNAT1, MPC2, MPI, MRPL11, MRPL14, MRPL40, MRPL44, MRPL48, MRPL54, MRPS11, MRPS30, MT1F, MT1X, MT2A, MTHFD2, MX1, MYL12A, MYL6, NABP2, NBDY, NDUFA1, NDUFA12, NDUFA2, NDUFAF2, NDUFAF4, NDUFB1, NDUFB10, NDUFB2, NDUFB5, NDUFB9, NEDD8, NKG7, NME1, NME2, NMRK1, NPC2, NPDC1, NPM1, NSMCE1, NT5C3A, NT5DC1, NTPCR, NUDT1, NUTF2, OAS1, OAS2, OAS3, OASL, OLA1, OSTF1, OSTM1, P4HB, PA2G4, PAFAH1B3, PARK7, PARP9, PARVB, PCED1B, PCGF5, PDAP1, PDCD2, PDCD5, PDE6D, PDIA3, PDIA6, PEA15, PEPD, PET117, PFDN1, PFDN4, PFN1, PGAM1, PHAX, PHB1, PKIA, PLAAT4, PLEK, PLEKHF2, PLEKHJ1, PLGRKT, PLSCR1, PLSCR3, PMAIP1, PMVK, PNRC1, POLR1D, PPA1, PPIA, PPIB, PPIH, PPIL3, PPM1M, PPP1CA, PPP1R14B, PPT1, PPTC7, PRAF2, PRDM1, PRDX1, PRDX2, PRDX4, PRDX5, PRKACA, PRORP, PRR13, PRSS23, PSAP, PSENEN, PSMA6, PSMC5, PSMD14, PSMD4, PSMD9, PSME1, PSME2, PSMG4, PTEN, PTGER2, PTMS, PTP4A2, PTPN18, PTPN9, PTRHD1, PTTG1, PYCARD, PYROXD1, RAB27A, RAD51C, RBIS, RBM7, RBMXL1, RDH14, REEP5, REXO2, RHOA, RHOC, RNF139, RNPEP, RPL12, RPL17, RPL21, RPL22L1, RPL23, RPL23A, RPL26, RPL27, RPL28, RPL36AL, RPL39, RPL7, RPLP0, RPS12, RPS14, RPS15A, RPS17, RPS21, RPS24, RPS26, RPSA, RPUSD2, RRAGC, RRAS, RRM2, RSL24D1, RTN3, RWDD1, S100A10, S100A4, S100A6, S100A8, S100A9, SAMD3, SAMD9L, SCP2, SDF2L1, SEC11A, SEC11C, SEC61G, SELENOF, SELENON, SERGEF, SERPINA1, SERPINB1, SERPINB6, SET, SF3B6, SH3BGRL, SH3BGRL3, SH3BP1, SH3BP5, SHISA5, SHMT2, SIGMAR1, SIRPG, SKA2, SLAIN2, SLAMF7, SLC25A37, SLC35A4, SLC35D2, SLC40A1, SLC61A1, SMS, SNRPA, SNRPD1, SNRPE, SNX15, SNX32, SP110, SP140, SPATS2L, SPCS1, SPG21, SPI1, SQOR, SRM, SRP14, SRP19, SSR3, STARD3NL, STAT1, STN1, STOM, STRADB, STX11, STX8, SVBP, TAB2, TAGLN2, TATDN1, TBCA, TBX21, TCEA1, TCEA3, TCEAL8, TCTA, TESC, TFDP1, TGFBR3, THEMIS, THEMIS2, THOC7, TIMP1, TM7SF3, TMCC1, TMED10, TMED3, TMEM101, TMEM106C, TMEM123, TMEM126B, TMEM141, TMEM258, TMEM35B, TMSB10, TMSB4X, TNFSF12, TOMM7, TPM3, TPP1, TPRKB, TRAK2, TRAM1, TRAPPC1, TREX1, TSLIG1, TSPAN17, TTC39C, TXN, TXN2, TXNDC5, TXNRD1, TYMP, UBB, UBC, UBE2L6, UFC1, UGCG, UGP2, UQCRB, UQCRFS1, UQCRH, URI1, VAMP5, VAMP8, VIM, WARS1, XAF1, XBP1, XPOT, YBX3, YRDC, YWHAQ, ZFAND1, ZNF277, ZNF581, ZNF639, ZNF92, ZSWIM7, ZYX

Column: pone.0141171.s004.xls-Genes_UP_mRNA-Unnamed_7
Genes (386): AARS1, ABCA2, ABCA7, ABI3, ACADVL, ACAP1, ACAP3, ACSL5, ADA, ADAM8, ADAP1, ADAR, ADGRG1, AFF1, ANAPC7, ANKZF1, ANO9, AOAH, AP1G2, APOBEC3C, APOBEC3G, APOL1, APOL2, ARGLU1, ARHGEF3, ARK2N, ARRDC3, ARSA, ATG16L2, ATM, ATP13A1, BATF, BBS2, BCL2L1, BST2, BTN3A1, C11orf21, CAPN10, CAPN2, CARD16, CARMIL2, CARS1, CARS2, CASP1, CASP8, CCDC159, CCDC88B, CCNL2, CD300A, CD38, CD68, CD84, CDC16, CDC25B, CDK10, CDK5RAP3, CDKN1C, CENPK, CENPT, CHKB, CHMP5, CHST12, CLASRP, CLIC3, CLSTN3, CMPK2, CMTR1, CNDP2, CNTRL, COQ9, CPNE1, CREBZF, CTC1, CTSC, CX3CR1, CYBC1, CYP4V2, DDX17, DDX60, DDX60L, DEFA3, DENND2D, DENND4B, DGKA, DGLUCY, DIP2A, DMTF1, DPH7, DPP3, DTX3L, ECHDC2, EIF2AK2, ELANE, EML2, EML3, ENTPD4, ENTR1, EPSTI1, ERAP2, EXOSC10, EZH1, FAM111A, FAM13A, FAM193B, FBXL8, FBXO44, FBXO6, FCER1G, FCGR3A, FCHSD1, FCRL3, FCRL6, FGFBP2, FGR, FHIP2B, FLII, FLYWCH1, GALT, GART, GBA2, GBP1, GBP4, GBP5, GNLY, GNPTAB, GOLGA8B, GSDMD, GSTM2, GTPBP2, GZMA, GZMB, GZMH, H1-0, HBA1, HBA2, HDAC10, HELZ2, HERC4, HERC5, HERC6, HEXD, HGS, HLA-B, HLA-DRB5, HNRNPH1, HSH2D, IARS1, IFI16, IFI27, IFI30, IFI35, IFI44, IFI44L, IFI6, IFIH1, IFIT1, IFIT3, IFITM1, IFITM3, IKBKB, IKZF3, IL11RA, ILK, INF2, INPPL1, IPO4, IRF3, IRF7, IRF9, ISG15, ITGAL, ITGAM, ITGB7, IVD, JAK3, KIAA0319L, KLF6, KLRD1, KLRF1, KLRK1, LAG3, LAMP3, LAP3, LARS1, LGALS3BP, LGALS9, LLGL2, LMF2, LPCAT1, LTBP3, LUC7L, LUC7L3, LY6E, LZTR1, MAN2A2, MAN2C1, MAPK8IP3, MAPKAPK3, MARK2, MAT2A, MBD6, ME2, METTL17, METTL3, MIIP, MINK1, MITD1, MOV10, MPHOSPH9, MRPS25, MS4A7, MSL3, MT2A, MTG1, MUS81, MX1, MX2, MYB, MYO15B, MYO1F, NAA16, NADK, NADSYN1, NBEAL2, NDUFV1, NFKBIZ, NIT2, NKG7, NLRC5, NLRP1, NPDC1, NPRL2, NSMCE4A, NT5C, NT5C3A, NUDT22, NUP42, OAS1, OAS2, OAS3, OASL, ODF2L, OGT, ORMDL1, OSGEP, P4HTM, PAN2, PARP12, PARP4, PARP9, PARVG, PATL2, PCED1A, PCED1B, PCYT1A, PGGHG, PHF11, PHYKPL, PILRB, PIM1, PLCB2, PLCG1, PLEK, PLSCR1, PML, PNISR, PNN, POLRMT, PPP1R12C, PPP6R2, PPWD1, PRF1, PRR5L, PRSS23, PSMA5, PSME2, PSME3IP1, PTCD3, PTGER2, PTGES2, PTMS, QTRT1, RBM6, REC8, RGS3, RHOT2, RIGI, RNF213, RNF31, RPS6KA1, RRM2, RSAD2, RSRP1, RUSF1, SAMD3, SAMD9, SAMD9L, SAMHD1, SEPTIN2, SERPINA1, SERPINB6, SFI1, SGSM2, SGSM3, SH3BP2, SHFL, SIN3B, SKIC3, SLAMF6, SLAMF7, SLC12A9, SLC25A45, SMG1, SNRNP70, SP100, SP110, SP140, SPATS2L, SPG11, SPG7, SPON2, SPPL2B, SRSF11, STAT1, STAT2, STK25, STRADB, STX16, SYTL1, SYTL3, TARBP1, TBC1D10C, TBX21, TCIRG1, TELO2, TIA1, TIGIT, TMEM126B, TMEM175, TMEM259, TMEM63A, TMX3, TNFRSF25, TNFSF10, TNK2, TPR, TPST2, TRADD, TRAF3IP3, TRANK1, TRAP1, TRAPPC14, TREX1, TRIM14, TRIM22, TRIM25, TRIM69, TRMT2A, TSPAN32, TTC38, TUBGCP6, TXK, TYK2, TYMP, UBA3, UBA7, UBE2L6, UGCG, ULK3, UNC93B1, USF1, USP18, VASP, VPS16, VPS29, WARS1, WDR77, XAF1, YARS1, YJU2B, ZAP70, ZBP1, ZDHHC8, ZMIZ2, ZNF76, ZRANB2

Column: pone.0141171.s004.xls-Genes_UP_mRNA-Unnamed_8
Genes (468): AAAS, AARS1, ABCA2, ABCA7, ABCD4, ABCF2, ABI3, ACADVL, ACAP1, ACAP3, ACIN1, ACP5, ACSL5, ACTL6A, ADA, ADCY7, ADGRG1, AGAP2, AHSA1, ANAPC2, ANAPC7, ANKRD13D, ANKZF1, ANO9, AOAH, AP1G2, AP2A2, AP5Z1, APOL1, APOL2, ARAP1, ARFGAP1, ARFRP1, ARGLU1, ARRDC1, ARRDC3, ATG16L2, ATP13A1, BBS2, BRD8, BTN2A1, BTN3A1, BTN3A2, C11orf21, CABIN1, CAD, CAPN10, CARMIL2, CARS1, CARS2, CASP1, CASP8, CBX1, CC2D1B, CCAR1, CCDC159, CCDC88B, CCNL2, CD38, CDC16, CDC25B, CDK10, CDK11A, CDK2AP2, CDK4, CDK5RAP1, CDK5RAP3, CENPK, CENPT, CEPT1, CFAP298, CHI3L2, CHKB, CIAO1, CISH, CITED4, CLASRP, CLIC3, CMPK2, CMTR1, CNDP2, CNTRL, COASY, COG4, COLGALT1, COPB2, COPS7B, COQ9, CPNE1, CREBZF, CTC1, CX3CR1, CXXC1, CYBC1, DCAF15, DCAF8, DDX17, DDX41, DDX60, DDX60L, DEF6, DEMA1, DENND2D, DENND4B, DGKA, DGKD, DGLUCY, DHX38, DIP2A, DMTF1, DNAJA3, DNMT1, DPH2, DPH7, DTX3L, DYNC1LI2, DYNLL1, ECHDC2, EDC4, EIF2AK2, EML2, EML3, ENTPD4, ENTR1, EPSTI1, ERAP1, ERAP2, EXOC3, EXOSC10, EXOSC5, EZH1, FAM111A, FAM13A, FAM193B, FANCA, FBH1, FBXO44, FCGR3A, FCHO1, FCHSD1, FCRL3, FGR, FHIP2B, FLII, FLYWCH1, FTSJ3, GALT, GART, GBA2, GBP1, GCDH, GCN1, GCSAM, GIMAP1, GIMAP4, GIMAP6, GIMAP8, GLRX, GLYR1, GNLY, GNPDA1, GNPTAB, GOLGA8B, GSTM2, GTPBP2, GZMB, H1-0, HDAC10, HDHD2, HELZ2, HEMK1, HERC4, HERC5, HERC6, HEXD, HGS, HLA-DRB1, HLA-DRB5, HNRNPH1, HSD17B4, HSH2D, IARS1, IFI16, IFI27, IFI35, IFI44, IFI44L, IFI6, IFIT1, IFIT3, IKBKB, IL11RA, ING4, INPPL1, IPCEF1, IRF3, IRF7, IRF9, ISG15, ITGB7, IVD, IVNS1ABP, JAK3, KIAA0319L, KLRD1, KLRK1, KRI1, LAMP3, LARS1, LDLRAP1, LGALS3BP, LLGL2, LMF2, LONP1, LPAR6, LPCAT1, LTBP3, LTBP4, LUC7L, LUC7L3, LZTR1, MAN2A2, MAN2C1, MAPK8IP3, MARK2, MARS1, MAT2A, MCM3, MCM3AP, MCM7, MED24, MEN1, METTL17, METTL3, MIIP, MINK1, MITD1, MMS19, MOV10, MPHOSPH6, MPHOSPH8, MPHOSPH9, MRPS25, MRPS31, MSL3, MTG1, MUS81, MVP, MX1, MX2, MYB, MYBBP1A, MYC, MYO15B, MYO1F, NAA16, NADK, NADSYN1, NAGK, NAP1L4, NARS1, NAT9, NBEAL2, NBPF1, NCKAP1L, NEK7, NFKBIZ, NIT2, NLRC5, NLRP1, NOP2, NPDC1, NPRL2, NSMCE4A, NUDT22, OAS1, OAS2, OAS3, ODF2L, OFD1, OGT, OSGEP, P4HTM, PAN2, PARP12, PARP4, PARP9, PARVG, PATL2, PCED1A, PCED1B, PCID2, PCSK7, PCYT1A, PGGHG, PHYKPL, PILRB, PIM1, PLA2G6, PLCB2, PLCG1, PLSCR1, PML, PNISR, POLG, POLRMT, PPP1R12C, PPWD1, PREB, PRF1, PRKDC, PRMT7, PRPF39, PRR5L, PSD4, PSME3IP1, PTCD3, PTGER2, PTGES2, PUS1, PYCR2, QTRT1, RAB10, RALBP1, RASAL3, RASGRP2, RBM14, RBM25, RBM5, RBM6, REC8, RGS14, RGS3, RHOT2, RIGI, RINL, RNF213, RNF31, RPS4Y1, RPUSD3, RSAD2, RSRP1, RUFY1, RUSF1, SAMD9, SAMD9L, SBF1, SCAP, SELENOO, SEPTIN2, SFI1, SGSM2, SGSM3, SH2B1, SH2D3C, SH3BP2, SHFL, SIN3B, SKIC3, SLAMF6, SLC12A7, SLC12A9, SLC25A45, SLC38A10, SLTM, SMG1, SMG5, SNRNP70, SNX1, SNX14, SP100, SP110, SP140L, SPATS2L, SPG11, SPG7, SPON2, SPPL2B, SPSB3, SRSF11, ST6GAL1, STARD5, STAT1, STAT2, STAT6, STIP1, STK25, STK38, STX4, SUN1, SYTL1, TARBP1, TBC1D10C, TBL3, TCF25, TCIRG1, TCOF1, TELO2, THOC2, THOC6, TIA1, TIAL1, TMEM175, TMEM250, TMEM259, TMEM63A, TMX3, TNFRSF25, TNFSF10, TNK2, TRADD, TRAF3IP3, TRANK1, TRAP1, TRAPPC12, TRAPPC14, TRIM14, TRIM22, TRIM25, TRIM69, TRMT1, TRMT2A, TRMU, TRPV2, TSC2, TSC22D4, TSPAN32, TTC38, TUBGCP6, TXK, TYK2, TYMP, UBA3, UBA7, UBAP2L, UBR4, UCP2, ULK3, UNC45A, UNC93B1, USF1, USP18, USP21, USP33, UTP6, VASP, VILL, VPS13C, VPS16, WASHC3, WDR59, WDR6, WDR77, WRNIP1, XAF1, YARS1, YJU2B, ZAP70, ZBED5, ZBP1, ZC3H7B, ZDHHC8, ZMIZ2, ZNF276, ZNF638, ZNF76, ZRANB2, ZSWIM8
